Paper: PMC7199530
Gene lists read by software from the paper's tables and supplementary files (Rummagene). Names were converted to human gene symbols, whatever the organism studied; row order is not kept.

Column: JO2020-5179635.nxml--Gene
Caption: the alcohol metabolic genes were genotyped, and their association with CRC risk was tested (**Table 2**)  Genetic variants in the alcohol metabolism genes and their association with CRC riskADH4ADH1CADH7ALDH1B1ALDH1A1ALDH3B2ALDH3B1ALDH2ALDH1A2ALDH1A3
Genes (10): ALDH1A1 ALDH2 ALDH1A3 ALDH3B2 ALDH1B1 ADH4 ADH1C ADH7 ALDH1A2 ALDH3B1
